Source: Rummagene, which extracts columns of genes from supplementary tables. Genes are given as human symbols even where the study used another organism, and not in the table's order.

Genes (15): IRF8 ERBB3 GRB2 CD4 C1QTNF6 IL2RA GPR19 STAT3 BLK UBE2L3 IKZF1 IRF5 SLC22A23 GLYAT SLC15A4
Column: main.nxml-Table_1-Unnamed_0

Genes (1926): NCOA1 DEFB136 LITAF ARL17B GSTZ1 TCN2 TNIP2 SERPINE2 GPNMB SLC17A3 TSPAN14 KLHDC3 TNFRSF13C RAB36 HLA-DRA DDX56 RGPD8 HLA-DPB1 RSU1 ZFP91 MED1 CCDC146 SF3B1 WHR1 PPL LRRK2 AP5B1 HSPA12A HOXB2 CFAP99 GATAD2B SOX5 SATB2 CENPK SDSL HLA-C TBC1D22A SDHA CRELD2 BIN1 MADCAM1 SSH1 CD244 RELCH PDE7A IFT70A RBM47 SLFN5 CYBRD1 RPS16 SLC12A8 SOX7 IL27 ANTXR1 KLHDC7B DNAJC28 GSDMB GNA12 TET2 GLCCI1 WARS1 LDLRAP1 ARMH1 LAMA5 RBM19 GNG8 LYZ CAMTA2 AKIRIN1 SGTB STOX1 ARHGEF3 RAMP1 SRPK2 TUBB6 PPP3R1 SH2B3 TFAP4 EPS15L1 ISM2 POPDC3 C1orf105 BCAR3 DNAL4 LMO7 TNFSF12 SMIM14 DDAH2 ACADS CUBN PWP2 PTGIR CAPZB ANKH CPEB4 DEFB130A ZNF541 LACC1 QPCT HSD17B8 PLEKHG4B MRPL12 NCAPD2 DIRAS1 BCL2L10 TPTE TXNDC11 KIAA0319 CD37 ZNF257 ASAP1 ANO8 CUL9 DNAAF8 VAMP1 CBFA2T3 ALPK2 LAMA2 RNF39 XPR1 SFT2D1 WNT2B FCGR2A KAT14 ZC3H7A CLMB AMD1 CHMP2A GPR161 YBEY ZFP64 HSPA4 ACSF3 TMEM140 CAMK2G CCNYL1 XRCC1 MXI1 HIPK3 ZDHHC14 CC2D2B MEI1 UNK NFE2L1 RGS13 CEBPZ DUS2 SMG9 PAK5 TRIT1 TPD52 NAALADL2 HIBCH LHFPL3 ZFHX3 UBOX5 ILRUN PNO1 KCNC3 SUN2 ZBTB1 C4B BMP8A PALS2 PIEZO2 NT5DC2 ANTXR2 CFL1 GNB5 GNG7 PTPN4 MAPK1 TMC2 ADK C2orf42 USP10 OAS1 DNAH11 AHSA1 EP400 CKB HLA-DQB1 FIGNL1 SPRED2 GMCL2 PPP1R14B CRPPA ZNF575 SCN10A SREBF2 HPSE2 DPP4 ADAD1 OVOL1 PTPN22 ITLN1 NDUFS5 CNPY3 FERMT3 RSPH1 GSDME NDUFV3 SDAD1 ETF1 CCDC175 SYNGR1 RABEP1 RXRB SHPK HSPD1 RPS6KB1 KASH5 KCNN3 NEGR1 DAO FADS2 YDJC MCCD1 FRMD4A ZDHHC11B DGKE ZMAT5 RAD52 HLA-DRB1 MARK3 HLA-DOB LY86 SPATC1L FAM47E HLA-DQA1 ODF1 ZFAND2A SLC2A4 CARNMT1 TRPV1 TRHDE MACF1 DDX20 ELP3 OPLAH XRRA1 USP4 KANSL1 NCK2 ITIH4 GJB7 SPEF2 PDE6G NDUFA6 KLF17 ALDH18A1 DDI2 NOD2 TRMT61A ICOS ATAT1 IGF2 UBE2E3 PPWD1 BLTP1 AMZ1 PER3 UTP25 PRKD3 LY6E ITPKC BAZ2B ANAPC4 TAPBP ENTPD1 SEC11C BICD1 MREG RPF1 PCED1B MYH11 RNGTT LPP NAV1 ITPR3 PLEKHM1 BCL2 HLA-DPA1 TNFAIP3 PRAG1 HCFC2 CHAD TYK2 DDX17 KHNYN VAV2 ZDHHC7 FCHSD2 CCDC137 IL12B RNF166 MARK4 CCS CXCL11 CPT1C EHMT2 EXOC3L4 MSH6 PSG1 SP2 SP140 SPINT2 FBXL22 INAVA CAPSL ARID4B TRAF3IP2 ACACA HERC2 P2RX7 SIRT5 ADTRP STK32B GINS2 ATF7IP ZZEF1 ARHGAP25 MPHOSPH9 ZNF98 LAMC1 MYO5A ITGB4 TOP1MT ARHGAP27 DDR1 KLRC4 B3GALNT2 SSUH2 KALRN ARSB AP3D1 PTDSS2 GALM CSDC2 EFCAB6 MUC19 CNTF PPIL4 ZFYVE21 ZNF831 GDI2 IL40 SYK TULP2 PINX1 MR1 TP53BP1 PEX26 REV3L MARCHF1 SPDYE16 DRD5 ZNF114 PGM1 SYNPO2 B4GALT1 TSHZ1 HLA-DQB2 RRP7A PTPRA PBX2 TWSG1 KDM4C NAA40 MINK1 SOSTDC1 ADGRE2 LTA PRKCB MDH2 ZC3H12D CTLA4 TSBP1 CASS4 FAM107B CSGALNACT2 ITGAX TRAK1 NOL6 ERAP2 TRIM10 BTBD1 C14orf93 CENPN NLN RHOC ITGB3BP RIT1 SLC37A1 CD58 TMEM80 TMEM51 ZNF165 PLEC PREX1 SRSF7 PRM2 WNT3 ZSCAN31 SAE1 CALD1 LIME1 SAP30BP LYSMD2 PGAP3 HLA-F LY6G5B GPR183 DPY19L4 PRMT7 RNF114 SNX10 CNTRL GTF3C6 ANKRD10 TSHR FBXL20 SULT4A1 MLEC RAF1 MMEL1 KLHL25 TNC MYNN ZNF578 ZSCAN10 LHFPL2 RPS27L SCGN MAST4 DNAH2 BICD2 INPP5B RASSF2 KCNA2 RAP1A USP3 CDHR5 TEC EML6 CD247 BRF1 TBC1D1 SCARB2 HACE1 SMOC2 DHX33 CNR2 PLA2G4A RPS6KA4 ATP2C2 APTX MYH10 MAP3K8 DSG2 SLC25A32 TANC1 FDFT1 PLXDC1 KLK2 METTL1 CFD EFR3B LIPI DHTKD1 RIBC2 LY6G5C LPCAT1 HPS5 OS9 REC8 SGK1 FCRL3 GRIN3B CUX2 LST1 NRM ATP5PB GTF2H1 LLGL2 LY6G6F RAP1GAP2 PMEPA1 MIX23 CDT1 PNOC EMILIN2 PLA2G6 ANKLE2 CSTPP1 POM121L2 CDC14A CDC42SE2 LHX4 SERPINB6 SPAG7 SCGB1D1 EPS8L2 CACNA1G NREP MYOC LAMB1 ERGIC1 CARD11 NFATC3 C1QTNF6 SMIM45 ICOSLG ETS1 CD226 MBTD1 PMS2 EIF2S3B THRSP CPNE7 OR5B3 SNX25 FIBP VARS1 RGS14 DEAF1 PDE9A RMI2 SNX1 DNAAF1 KIF5A LYPD5 VPS52 SEZ6L2 SERPINB9 SRSF12 COL11A2 IDH2 MRPL28 OTUD3 MNT GLIS3 CTSO RHOQ KLF18 CWC27 SLC25A10 USP48 SPATA1 RNF212B HGFAC ZC3H3 GNL1 PYGB DMXL1 DOCK10 MSI2 MSL1 IKZF3 DNAJA4 ERBB3 TMTC4 RPL9 ACD PITPNM3 PLEK PTK7 NR1H3 DOT1L CIMIP7 GSDMA STIL DCAF17 ZNF276 JAZF1 PGS1 CDKAL1 COTL1 PELI1 JAK2 XRCC3 PSMB8 RAB15 CCNA2 ZNF675 PIEZO1 PTRHD1 CD28 IL23R TPST2 GSDMD ZNF518B PRORP ACSF2 TEX261 ALPK1 ESRP1 NEDD9 APOBEC3D PSMD13 WDR91 NFATC1 ACACB ITPA CEP72 UGDH JARID2 SMAD3 LTB LRRC37A2 STX18 ARGFX GTPBP1 PLCG2 WDR18 IQANK1 SYNGAP1 ASCC2 PTPN2 GCH1 H4C6 ABR ZBTB17 SCARB1 CENPU TBC1D7 PARK7 CHP1 CASR PDZRN4 UQCC5 MAK ZFP90 SEPTIN2 CCDC71 GNMT PHLDB1 PPP1R7 CARMIL1 DNAJC16 ABO KIAA1217 RAD51B ASH1L ARL16 HELZ2 BACH2 PDS5A TRAF1 SGSM2 RCAN1 LAMC2 SOCS1 PM20D2 NFKBIZ WDR5B TMEM120B BBS7 IQSEC1 NINL PDSS1 APBB1IP ZNF213 MLN ENPP7 HSPA9 SLC17A5 ZHX2 ZNF555 ZBTB46 WDSUB1 CCHCR1 UCK2 ADCY3 SIRAL2 SLC15A4 RASGRF1 FBXL19 KLRK1 TTLL12 PKD1L2 ABHD16A TWF2 STN1 FKBP2 ANXA4 MACIR MUC21 NR1H2 ZBTB45 CTNNBIP1 PRDM2 IRF5 TRPV3 OSTF1 TAGAP ZBTB25 DRAM2 CREBL2 PNRC2 CYBC1 PLEKHO2 KIF21B FUT2 PRKD2 CATSPERT SNU13 FMNL2 CYTH1 PFDN6 RUSC2 CDH1 PTK2B TEAD2 LTBR EPHB4 NCOA5 STK17B SLC7A6OS TAP1 MYO1G SLC12A1 SRXN1 MICAL2 PTPRC DPH3 DNAJC5B ATG16L1 SLC22A23 RAB11FIP3 CORO2A SLC29A3 RREB1 NXN C17orf67 AHNAK2 BAK1 LTAP1 DNAAF9 ADAMTSL3 PARP15 DCPS AMPH PLAAT3 CPXM2 MYL12B INSR ZNF205 TRIM23 DDX51 OSBPL2 RPA1 SESTD1 TRPT1 MADD ATP6V1G2 TMPRSS9 SIRPG ELANE ZFAT PIGP RASGRP1 ITSN1 SCAMP3 KIRREL3 ANKRD33B GABPA ZMIZ2 FSCN2 NIM1K MPV17L2 PYROXD2 PPP1R13B PRRC2A SLC17A7 CIBAR2 BATF ZC3H7B CARD8 CTNNA2 STIMATE ARID5B SHQ1 LARP4B STAT1 RALB AGA GZMB KHDC1 ZNHIT6 SLC66A1 C12orf42 QTRT1 MLPH DUSP22 PTP4A3 CLN3 C16orf46 NFAM1 AP3S2 CHFR SLC18B1 IL26 MAVS TNFRSF6B CCDC88C NSG1 HLCS ELMO1 FAM162A SIRAL1 UBE2M TNFAIP2 BLK PAG1 GCSH CTTNBP2NL DPEP1 SEC24D GATD3 TCP11L1 DCAF13 GAL3ST2 CD40 TRIO GPAT4 RTN4RL1 IQCB1 RNASEL CBLB CNST H2BC5 CADM1 GCNT2 SPATA20 TAB2 SH3RF3 SERPINF1 FHAD1 RBM23 LRP10 RPL5 STK31 PANK2 DAPK2 ANXA11 INPP1 MYRF ZNF446 ITPR2 UNC45A SEPTIN3 FASTKD5 DNAH7 QTGAL ERVH48-1 SYNGR4 ROR2 IL18RAP ZNF862 COQ10B PDZD2 CHLSN ZC3H10 TIMMDC1 CARS2 RAB31 PASK SPIB SLC8A2 DNAJA1 TMA16 ART3 RRP12 VWA7 EAF2 NEU4 CRTC3 FAM167A ITGAM CLNK TMPRSS3 FAM193A KIAA0930 GNG5 RRP1 ZNF300 RIGI PHACTR1 HLA-B ANXA3 MYCBPAP PROSER2 OAT PGAP6 MED30 MYO5C GATA3 TNFRSF11A NDUFC2 ANK1 MLANA CAPZA1 GSE1 ARHGAP31 PUS10 PLD2 UBAC2 RPA3 CDKN1B DCST1 VAT1L RTEL1 PHF19 GPR135 TSC1 PACSIN2 EFCAB7 ARL15 EXOSC1 ZGPAT FBXO10 RTF1 MZT2A DLG2 CLDN20 NUP62 SLC1A2 POLI CCDC88B CNRIP1 PDE2A KLRC2 TMEM82 GPANK1 GLDC GCC2 NSF CIITA MGAT5B IRGQ UBASH3A TMEM120A TNFRSF1A CCDC126 DNAJC25 RASGEF1A ZNF391 TRMT6 WDR64 DUSP16 IFNGR2 FZD5 PAM16 DNMBP RABGAP1L ARL17A MALT1 NINJ2 CCR6 IL4I1 RPP14 THEM6 PLEKHA4 MUCL3 RPS9 EPB41L5 SRSF10 UBE2K DCST2 BTBD8 BRINP1 AKAP19 CACNA1D BIN2 RFLNB NFKBIL1 CFB MFSD6 ANO6 METTL16 SLC23A2 CFAP418 BCAT1 TNIP1 EFHC1 MED16 NCR3 CLDN10 GLYATL1B SEC14L5 TMEM50B TTBK1 POFUT2 NCALD DPEP2 WDR4 N4BP1 GTF2H4 TUBA1B ANKRD44 POR ABTB3 TASOR2 ACTG1 C6orf15 SH2B2 TG NLE1 SLC52A1 GSK3B SPMIP3 CNTNAP2 KNTC1 CTHRC1 UCN3 STAT4 TTC3 TNFSF15 NUDT3 FAM111B EPHA10 DDX39B ERI1 SLAMF6 GRID2IP BLTP3A KIFAP3 NDUFS6 S100B GALC RASGRP3 HOXB3 SV2C NARF TBC1D4 NELFE AKR7A2 RUNX3 UGCG VAV3 CCDC92B CORO7 RTKN2 TPCN2 TMED4 SLC6A16 MTHFD1 ZNF140 RFTN1 STAB1 MZF1 INTS11 ZNF605 ARL14EP PPT2 CFAP97 TNFAIP8 TBCE C1orf162 ACOXL LIPA ATP5MGL DNAH1 CMIP ITGB3 DBNDD1 UBR1 INTS8 ARHGAP26 CNDP2 CLEC12A TGFBR3 HPS1 STIP1 SIL1 FAM241A CCNY ZNF451 OVGP1 ZFP3 KCTD1 AFF1 PTPN14 SHISA8 SMPD3 KLC1 LRRK1 FCRLA METTL8 POMT2 SF3A3 A4GALT TRIM14 AHRR KIAA0513 APOBEC3H STAT2 SLC17A2 FARP2 IKZF1 ZNF322 AXIN1 AGPAT3 CHST11 CCR3 PRDM6 WDFY4 CAMK4 HKDC1 SNX29 PKHD1L1 DIP2A TICAM1 IER5 AGO3 SLC44A4 FOXRED1 ADAMTS12 PRSS51 AP2A1 TOB2 ZNF283 ZNF268 DESI1 TARBP1 EMC10 IL10 SKAP1 ATXN2 SPIRE2 BIK USP36 DPH1 BCL2L15 CSNK1G1 MDC1 IL2RA PTOV1 PLD4 DENND1B TUBA1A PPFIBP2 RNF5 ZNF891 ZBTB49 TGM5 DGKQ ST7L TOMM22 MEAK7 TRIM31 HDAC7 NQO2 KCNQ5 R3HDM4 DAXX RORC SPATA24 RAP1GAP PCLAF RAPGEF5 CFLAR MTFR1 TET1 GGA3 TMEM14A UQCC2 SAMD12 ITGAE ANKRD11 OAZ1 ERAP1 MRPL42 YPEL4 MAP6 PIGN RNF157 PLG IL12A SBNO2 ZBTB38 ACCS XYLT1 SMCO4 MRPS7 HFE CDC27 HSPA1L COL5A1 WWOX ZNF568 DEFB134 NOS2 VPS37C SLC27A5 GPR18 HASPIN PLXNC1 MST1 ZBED4 ITGB1BP1 PNPLA5 ABT1 DRD4 TSLIG3B FTCD MBTPS1 ENTREP2 NFIA EIF2AK4 ANHX SRRM3 HLA-G RHBDL2 WRNIP1 SNN DST FAM3C SMIM40 WDR1 GRB10 GPSM3 BKGD UPK3A C2 BAHCC1 PRDX1 FRMD8 SLC1A4 SMIM8 FLACC1 APOBEC4 TNFSF14 MORF4L1 TRIM15 TMOD3 ANKRD12 MYO1D ALOX5 OTUB1 VEZT CREB3L2 ZNF665 NRCAM IKZF2 LPIN2 DDC PSMB9 SNRNP70 ANKRD16 TAP2 NANS ALDH16A1 TRIM5 RILPL1 CYBA TECRL CDSN PAIP2B CLIC1 VRK1 RRM2B MCOLN2 CRACR2B TTC39B ZBTB35 SPATA2 TANGO6 MACROD1 CARD9 HSPA1A UMAD1 CIT KCNG3 SSC4D NOTCH4 TNPO3 ZBTB9 ZNF576 DDO SLC2A4RG SKAP2 PLEKHA7 PAX5 GPC5 SAR1B DCP1A DENND1A ZNF594 IL12RB2 NUP210L CDCA7L SPTLC2 BAG6 OSGIN1 D2HGDH PHACTR2 ARID1B VEGFA DRC8 CSMD1 SULT2B1 ZNF292 HLA-A MRPS22 NPIPB2 ZPBP2 SLC1A1 SRBD1 PARP9 JKAMP SMPD2 SLC9A3 ORAI2 NIPAL3 AP1AR TRPC3 PCNT PXK IL13 CDK5RAP2 MTTP CHRNE GSTM2 CCNE2 UBN1 ARFRP1 TLR3 ATF6B TSPO PRRT1 KIF1C TMEM53 UNC45B MANBA NUP85 HLA-DQA2 ILDR1 ARMC1 ZMIZ1 LRRC37A HECW2 CHST12 SPATA32 SH3TC1 PHRF1 AHI1 ECHDC1 SAPCD1 SP100 ZNF83 PDE11A HLA-DQB3 NFE2L2 SLC2A9 GNG4 SMU1 MTG1 UPK1B SLC7A6 TLR6 GPR65 HGS OR12D2 CYB5R3 PHGR1 GFOD1 ERICH1 KDELR3 MYO7A ARPIN CCM2 ZCCHC7 RBM4B NT5C2 SLC4A11 NIPAL2 CADM4 C6orf163 NR1D1 ANKS1A ZNF816 CXCL9 OSGEP FSTL4 CASP9 NPLOC4 TTLL1 UBE2L3 PBRM1 OXNAD1 HDAC9 CCDC163 TTC39C MINDY4 B4GALT4 XKR6 CDK6 EML4 EXOSC9 PPP1R3B TTC34 APOBEC3C SLC38A8 RNF4 DPYS WSCD1 DZANK1 ST3GAL4 ARFGAP3 RIMS2 SAMD3 PRSS54 NCR2 SFTPD DXO STX1B GPIHBP1 VPS26C RBFOX3 CLEC16A APBB2 TXK HDLBP UBAP2L POU2F3 DNAI3 ELF1 CENPO ACYP2 ZNF808 NAPA CCAR1 ZNF497 FAM111A NFKB1 SPACA3 GCKR CREB5 MERTK VAC14 GRHPR TYR IFITM2 PPIL6 ZP3 DOCK8 GAA TFCP2L1 BSN PAX8 RIPOR2 DTX3L NEMP2 TSPAN1 MYO15B HYDIN TGM3 MACROD2 FCRL6 RET RTF2 EEF1D DNAJB6 VARS2 ADAP1 C14orf39 LYST RHOH ARHGAP22 CCDC40 MSH5 ABCC4 GPHN PPP1R12B MTF1 SAMSN1 ZNF853 MYL12A ELFN2 TSNAXIP1 SLC2A13 NTNG2 RPS18 CIAO2A HYPK PSMB5 TREH COA8 SMC1B TBXAS1 KLB SLC25A27 CCDC91 BAG5 CD69 STPG1 ZDHHC13 PSD4 TMBIM1 GALNT2 IL2RB ORMDL3 KLHL7 TLR10 TSPAN18 MICB LPXN RBM33 NEU1 COL6A2 NDUFAF7 CIZ1 ZNF155 XRCC6 MTERF4 CCZ1 PRKCQ SYNGR2 ZNF500 TFCP2 RNF167 ADAMTS7 ATG5 SH3PXD2A TNXB PIP5K1C CRLF3 CYP21A2 TEF KLRC1 RNH1 GRIN2D ZKSCAN3 MOGAT2 RIC1 DOK7 SUOX CCDC192 PARD6B ZDHHC11 CLIC6 CYTH3 GPR35 MGAT5 ZNF746 SPART ACSL1 MALRD1 SRP54 ARHGEF7 RBM14 DNAJC15 TATDN2 SLC7A7 CSNK2B DPH5 CDH4 CHST3 BTN3A2 GHRL PLA2R1 TMED10 THADA APEH ZNF341 RPAIN BCAS4 MFHAS1 DMXL2 ZNF638 NADSYN1 HAAO TJP3 IP6K3 WASHC2C OGDH CACNA2D1 L3HYPDH LIAS DNMT3A BTD IHO1 IKZF4 PIGL ZNF10 MTA3 ECSCR TREM1 MAP3K14 AIRE GSTM4 CENPM TMEM258 NEK6 ABHD4 SLAIN2 IL17REL PEX6 TENM3 EVI5 SLC39A11 VPS13C KSR1 ZNF428 NAPRT NEIL3 PKNOX1 SLAMF7 DCAF6 KCNQ1 AIF1 HLA-DOA NAPSA PIK3R6 KCTD7 ANO7 GPATCH2L MED25 PARVB ZSCAN16 TRAPPC13 LRRC23 CERCAM ADAM23 COL24A1 CLEC3A SAA1 ACBD5 RING1 TIFA EIF2AK1 IL7R SLC17A4 MRS2 CBLN3 VEGFB ATF5 ATF6 DAP OR5B21 LUZP1 TRAM2 SFTA2 PRKCE IL10RB POLR2L SLC17A1 OSBPL3 NELL1 AGBL3 MPIG6B C4A RBPMS2 ARHGEF10 STAG1 INKA2 TUBD1 FUZ RBM4 C2orf76 NMRK1 POLR3H ENO3 FLOT1 STX2 CORIN WDR46 NAAA SLC68A1 SCRT2 ASCC1 PPP1R15A OR11A1 RHOF KPNA1 TRIM2 BRD2 PSMA6 PRM1 OR6J1 GATA4 HORMAD2 VCL PHF1 GRM8 OR5B17 GSAP EGFL8 DOCK7 PPIE RSPO3 FAM107A TGM7 SPTBN2 CAPN11 SNED1 TLL1 STRA8 SUPT5H AGMAT CUX1 PEAK3 NKAIN2 CASP7 NUP42 CENPT MOV10 MCM3AP RMDN2 IFIH1 ANKRD53 TCF19 PDIA6 COL18A1 IRAK2 HLA-DRB5 VDAC1 DNAJC4 OR5V1 AGER ZKSCAN8 NAB1 CBY1 HSPG2 FAM221A EXOC2 PINLYP CD86 CSF2RB ADD3 PRKCH SCIMP COG6 ZNF324 DAPK1 STAT3 VTI1A PADI4 SEC24A SPOCK2 SLC7A5 INCA1 AK3 TIAM2 PPM1L FRMD4B ALG12 TYW1 SCAMP5 APOLD1 CLEC2D TRIM26 GOSR2 CEP43 CTSH TYW2 NOX3 ANKRD55 FGD6 PPP1R11 PFKFB3 CD151 PMM1 LRRC3C RANBP2 MRPL36 RERE REL CPVL KIFC1 SORBS1 RP1L1 HIP1 KAZN SPMIP7 KCNN4 LIAT1 MTSS2 NDUFA12 STOM KIF1B NAA25 ANKRD29 GALNS LY6G6D YEATS4 SKIC2 GUCY1A1 PHF5A TPM3 DSC2 RBM17 RANGAP1 TFB1M TRAPPC10 CAPN15 AQP7 KMT2E DTD1 MKRN2 CLASP1 KLK1 SPTBN1 MCM9 FAM184A TPGS1 PDHB CDK5RAP3 ERI3 DKKL1 CASTOR1 CHI3L2 PSORS1C2 PLCL1 CELSR3 LMBR1 TBC1D20 CAVIN1 LSS FANCA POU5F1 OSMR ZNF215 NDUFV2 BCL2L14 LEF1 WDR82 TRIM47 ADGRD1 GLT1D1 BANK1 TMEM179 MAPT RPTOR WBP2NL DMC1 HSDL1 NCF2 LPAR3 BCAS1 NDFIP1 PDE8A CTSB SRRM5 FUCA1 NDUFAF6 AKAP13 DNAAF10 PSORS1C1 CASP10 GRB2 C6orf47 CMC2 ACO2 MKRN2OS CAMK1D TGFBR1 LNPEP YWHAG SLC25A19 NEIL2 CDC37L1 TTLL11 UQCR10 STYXL1 C21orf58 FAM227A CDC37 ZNF433 EXOC3 CD164 TAF8 GTF3C3 LY6G6C NR5A2 CD6 FAM114A1 DNM3 ALG8 SYNE3 OAS2 AGAP2 UST CCDC127 RNASET2 MUC22 PDCD1LG2 GGPS1 CD80 USP42 COA6 ATP6V1C2 DDX46 HLA-E GOLGA3 PLCL2 MICA SFMBT1 ATP5MJ GIT1 IQGAP1 KANK1 ICA1 PPP1R10 CELA2B ADAM30 DTNB TMEM63C SLC15A2 EPN3 MTG2 JADE2 BMP8B GNG2 TRA2A AGPAT1 PRR18 ALG6 GPR19 LARGE1 OR4A15 BTNL2 NXPE1 MED24
Column: mmc2.xlsx-Table_S2_emSeqs-Unnamed_29

Genes (843): STPG1 FDFT1 SSH1 IQCB1 ZNF268 GEMIN6 MED17 FBXL22 GTPBP1 MOV10 TMEM53 NPTX1 HLA-DRA PTGIR PDHB CYB5R3 PRRC2A SYNGAP1 HLA-F ZNF428 PYROXD2 VWA7 ZNF746 HSPA1A HLA-DRB3 AGPAT1 SEPTIN3 SPATA1 MSH5 SLC7A5 OVOL1 HLA-DQB2 FCGR2A GATD3 FKBPL ZKSCAN3 RGL2 POU5F1 NDUFC2 DDI2 MRPL36 ZNF257 GPR150 ETFBKMT GALE LIAS GINM1 TNFSF13 GPANK1 HLA-DQB3 DEFB134 HSPG2 HLA-A C17orf78 ATP6V1E2 HSPA1L SDC4 FAM162A ERI3 RPS10 N4BP1 DDX56 GPR135 USP1 C6orf163 ENO2 UTP25 CDK5RAP3 TREH CD37 MCCD1 HSD17B14 SPINT2 SLC25A10 MUC22 CYP24A1 NT5DC2 CCNA2 MPIG6B ENPP7 ZNF324 MARK3 NUP210L RHOH ZC3H3 TMED4 KLRC3 LRRC37A GAA LTA ARMH1 NEMP2 LY6G5B PICK1 ZDHHC13 DDX20 SYK ABT1 EOMES MIA TRAPPC13 SLC2A4 CDCA4 TGM5 SIRAL2 MADD PRM1 DNAH7 LSM2 A4GALT AMD1 C5orf15 GLCCI1 MAFF RAB36 TRPV1 RGS14 DNAJC16 NAPSA GPSM3 PFKFB3 DCAF13 GAL3ST2 PHF5A BMP8B APOBEC3D MKRN2 NARF CHMP2A STK33 CTHRC1 IL12B MFSD2A TRMT61A SRRM5 CD164 HPS5 HLA-G MANEAL PRMT7 SSC4D RHBDL2 DNMT3B MTSS2 GGPS1 MED1 KLHL33 SEC11C RPF2 GPR55 TMEM87B LPAR1 OSTF1 PSMB5 ARID4B CFAP141 PSG1 MIF4GD TRIM38 XAF1 CRELD2 NR1H2 SFT2D1 RAD21L1 GATAD2B DNAH1 FCRLA DMC1 ARFRP1 PKP3 CLDN20 ABCF1 SERPINB2 SOCS1 CARS2 RPS27L BIK HLA-DMB SH2B2 EBAG9 RPEL1 VIPAS39 C6orf47 DLGAP2 VASN WDR25 LRRC14B WDR18 NXPE1 GNB5 SLC6A16 PES1 MTERF4 GJB7 HSPA1B PLAAT2 PPP1R15A SRSF12 WDR1 ABHD16A SCGB1D1 PFN1 SYNGR2 STRA8 RNF39 YBEY DEFB135 STOX1 HSPA9 BAG5 ZC2HC1A CSNK1G1 ZNF446 ANKRD10 B3GALNT2 PPBP ZNF114 CXCL9 UQCC5 NDUFA12 GUCY1A1 NOL6 CDSN TSPAN4 C6orf136 OAZ2 PSMA4 RNF157 CIMIP7 ANXA2R C12orf42 USP16 SLC35G3 ACO2 RPF1 MUS81 BTNL2 IFNLR1 ORMDL3 SIRT5 DNAL4 CENPM OAZ1 GMCL1 YRDC OR5B21 NUP42 HLA-DQA1 SIPA1 H3C7 TNFRSF13C HBM PHF1 KASH5 ZBTB22 OASL OXLD1 ZNF862 RPA3 SLC25A11 DPH1 SRSF10 ADPGK NDUFS5 PBX2 PNO1 WDR46 TFAP4 USP48 AP3S2 KLRC2 LY6G6F RABEP1 OR12D2 SLC2A4RG MCM3AP LRRC4B GGA3 SLC12A4 SLC10A2 SMPD2 PSMB6 HLA-DPA1 ENTREP3 CIMAP1B EXOSC9 WDR82 H4C6 ZNF254 SNX1 ATG16L1 DDX17 ATMIN HNF1A RRP12 HSD17B8 NFKBIE SLC22A12 B4GALT1 POLR3H MAP3K14 KANSL1 FGD6 RSPH14 CCDC122 PSORS1C2 STAT4 CFAP97 FAM111A ALG8 TBKBP1 CCDC85B NUB1 COQ8B JSRP1 BLK NEU1 CLTCL1 ADIRF PRR18 CARD9 CSGALNACT2 RIBC2 JKAMP TAB2 HLA-DRB1 SAPCD1 CCN1 NUP205 MICA SDHA NMRK1 NCR3 PPM1G NDUFS6 H2BC9 SLC1A4 CBY2 WDR77 MEAK7 OVCA2 SBSPON SCT RMC1 TRIM28 C4B DPH3 PDS5A TMEM160 SORBS1 SYT14 KLF18 LY6G5C GSTZ1 CENPN PACSIN2 AIF1 AGER IKZF4 MRPL28 AQP3 CHIA PARP9 DSG2 ANKRD13D ZBTB5 CDH3 KLRK1 RBM4 COL11A2 ZSCAN10 NAPA ZNF10 RAP1GAP BRD2 NFE2L2 ABHD16B CARD8 SNU13 SEPTIN2 KIAA0930 APEX1 ANKRD44 KPTN TSPO CCL7 PMM1 APBB1IP GSTM1 CKB TLR1 KCNG3 TPD52 APOM OCM EAF2 STING1 SLC8A2 RPS9 MYO15B DDA1 NSG1 ARL16 SERPINB10 LAMC1 CLIC6 THRSP HDLBP TJP3 SFTA2 PPIL4 YEATS4 IRGM DMXL2 COA8 KIFC1 PARD6A CASP9 GNG5 NIPAL3 TBC1D7 PYGB PSMB9 ZNHIT6 COX8A SPINK4 GRHPR GTPBP4 TCF7 PLEKHM1 SERPINF1 POMT2 ANKLE2 MADCAM1 PPWD1 PIK3R6 NLN ENTPD1 OSGIN1 NDUFAF7 GDF15 SNX25 PSORS1C1 KLRC1 INKA2 TEF CNR1 LIAT1 LNPEP OTUB1 TSBP1 PLEK TEAD2 CCDC126 HLA-DMA C1orf162 QPCT SNAI3 COX19 ZFP3 LST1 RNF186 EGFL8 UQCC2 POLD1 TCF19 KDM4C SRF LSS DAXX SMIM45 ZDHHC16 USP3 FOS LY6G6D PLD4 NKX2-3 ADAM23 NCR2 APTX MYL12A NELFE ACAP3 GSDMA H3C4 UBE2M CMC2 PLCG2 UBAC2 CBLN3 VARS1 DTX3L MTA3 NQO2 PPP1R18 BBS7 PPP1R7 ATF6 RGS1 PROB1 DEAF1 LCP1 COL6A3 IFT70A SHISA8 CLIC1 SMG9 LIME1 OR5B17 JAK2 TRIM47 LSP1 OXNAD1 CC2D2B CCNY CCDC88B OXCT2 DPEP3 CAPSL HLA-DOA SPMIP3 CNDP2 PLAU H2BC6 TXNDC11 TNFRSF6B SGTB ZNF155 ISM2 HSPA2 MUCL3 CIBAR2 PSMC3 NOTCH4 LY6G6C NINJ2 ARL14EP BCL2L10 TMTC4 LPCAT1 TDRD9 MTFR1 CLP1 TUBA1A ATP6V1G2 MYCBPAP EFCAB7 IRF5 ZMAT5 CD244 ZBTB9 PKNOX1 ZNF665 PHYH CCDC127 NAA40 DEFB130A RASSF2 NEIL2 ZGPAT TAP2 NCF2 GP2 TRIM31 GRIN3B ZPBP2 SLFN5 ACBD5 ZBTB12 ZNF696 TNF TAF1D ART3 FLT3LG GSDMD FAM227A SPCS2 PTRHD1 MED24 PINX1 TET3 N4BP2 CYP21A2 IL7R ACTRT3 PPP1R13B PSMB10 CFD GPR18 CEP43 HGS PARP15 ATF7IP ZC3H12D ZFP36L1 RNASEH1 HSPA4 MICB HLA-DQA2 SNX22 RCAN1 ASCC2 CCDC134 LBH MMACHC WHR1 FIGNL1 ZCCHC7 IFITM2 MOXD1 OVGP1 GCH1 VEGFB AP5B1 ITLN1 HLA-DRB5 SDSL SMU1 HLA-B ETF1 PLCB3 VAC14 IL25 BHLHE23 P2RX5 RNASET2 IL19 MCM9 CCNYL1 APOLD1 NAPRT NUP85 S100B TNXB DIP2A PPP1R14B PPIL6 GOLGA3 CCDC87 TMEM14A MAST4 YBX3 DRD5 B3GALT4 PPP4R2 VARS2 DNAAF1 NAAA ARFGAP3 ERVH48-1 PHTF1 GSTM4 GSDMB PRM2 MAP3K2 PVR ANP32B KIF1C ANKRD61 FOSL2 ESYT1 CENPO RBM4B FAM114A1 CUTA THRA CLEC3A RPS18 TNP2 SMG1 HSP90B1 WDR5B CYTH1 SMC1B DXO ZNF638 PIP5K1C HFE POLR2E AGMAT XRCC1 SLC2A13 ZNF576 TRMO CNDP1 CD86 IFITM1 CHAD ZNF205 GPR146 UTP18 C6orf15 NOC4L MUC21 TMPRSS3 MKRN2OS VPS52 HLA-DPB1 C1orf141 CXCL11 TMEM80 MYL12B NUDT22 IER5 LPXN SND1 TNFRSF17 MRPL12 BTN3A2 TAP1 ZNF391 DEFB136 UBASH3A CYP27B1 VAMP1 CCDC116 NFKBIL1 DNAJC15 TOB2 KLC1 LY9 GSAP ZNF165 SPATA32 ATF5 REM2 WWOX DNAJA1 SPACA3 SPOCK2 NFYB XRCC6 CDK10 IHO1 GTF2H4 CALM3 USP42 GPATCH2L SLC45A1 EXOC3 SKIC2 SLC27A5 WDR91 ALG12 TNFRSF10B CTSO ASB13 SF3A3 TRIM23 SCGB2A1 RRP7A ANKRD12 CCL21 KIAA0513 PLA2R1 SLC17A1 PPP5C LTB KHNYN HLA-E IL18R1 ATP5MGL ZNF891 FARP2 PASK NT5DC3 DKKL1 CIAO2A PAIP2B HLA-C MCOLN2 CAMTA2 ACP2 MEA1 DNAI3 TTC3 BTN2A2 ZFAND2A HLA-DQB1 HLA-DOB ERAP1 ZNF292 CXCR5 POM121L2 FUCA1 ADCY3 INSIG2 CD40 TOMM22 TLR6 IKZF3 PSMB8 BAK1 NUP62 PLEKHA4 C14orf93 PMVK CSDC2 IRGQ FKBP2 NDUFV3 SRP54 ZKSCAN8 L3HYPDH SUMO4 STIP1 CHFR TMA16 ENO4 GTF2H1 SYNGR1 TEX29 METTL21A FEN1 CAPZA1 TUBA1B SLC66A1 CYBC1 AP1AR AKR7A2 CYREN CENPK ZFYVE21 LIMS1 CNTF PFDN6 NT5E SLC25A32 TLR10 IP6K3 ERBB3 XRCC3 C2 HAAO TPPP CARD14 CCDC146 NAGK CYBRD1 PPT2 CCHCR1 CACNA1G WDR4
Column: mmc2.xlsx-Table_S2_emSeqs-Unnamed_30

Paper: PMC10943488 (part 1 of 2)
